Paper: PMC3437441
Source: Rummagene, which extracts columns of genes from supplementary tables. Genes are given as human symbols even where the study used another organism, and not in the table's order.

Column: mmc1.xlsx-Foglio1-Gene_name
Caption: Supplementary data 1Human Phosphatases compendium. We have reported, for each of the 255 phosphatases and regulatory subunits, the catalytic domain sequence (except for RSs), the identifiers and the two classifications we adopted in this work
Genes (225): ACP1, ANP32A, ANP32B, ANP32D, ANP32E, BPNT1, BPNT2, CABIN1, CDC14A, CDC14B, CDC14C, CDC25A, CDC25B, CDC25C, CDKN3, CTDSPL2, DOLPP1, DUSP1, DUSP10, DUSP11, DUSP12, DUSP14, DUSP15, DUSP16, DUSP18, DUSP19, DUSP2, DUSP21, DUSP22, DUSP23, DUSP26, DUSP28, DUSP29, DUSP3, DUSP4, DUSP5, DUSP6, DUSP7, DUSP8, DUSP9, EPM2A, EYA1, EYA2, EYA3, EYA4, GAK, HACD1, HDDC2, HDHD2, HDHD3, ILKAP, IMPA1, IMPA2, INPP1, INPP5A, INPP5B, INPP5D, INPP5E, INPP5F, INPP5J, INPPL1, ITPA, LHPP, MINPP1, MTM1, MTMR1, MTMR10, MTMR11, MTMR12, MTMR2, MTMR3, MTMR4, MTMR6, MTMR7, MTMR8, MTMR9, NUDT10, NUDT11, NUDT14, NUDT3, NUDT4, OCRL, PDP2, PDXP, PHACTR1, PHACTR2, PHACTR3, PHACTR4, PLPP1, PLPP2, PLPP3, PLPP4, PLPP5, PLPP6, PLPP7, PLPPR1, PLPPR2, PLPPR3, PLPPR4, PLPPR5, PNKP, PPA1, PPA2, PPEF1, PPEF2, PPM1A, PPM1B, PPM1D, PPM1E, PPM1F, PPM1G, PPM1H, PPM1J, PPM1K, PPM1L, PPM1M, PPM1N, PPP1CA, PPP1CB, PPP1CC, PPP1R11, PPP1R12A, PPP1R12B, PPP1R12C, PPP1R14A, PPP1R14B, PPP1R14C, PPP1R14D, PPP1R16A, PPP1R16B, PPP1R1A, PPP1R1B, PPP1R1C, PPP1R2, PPP1R3A, PPP1R3B, PPP1R3C, PPP1R3D, PPP1R3F, PPP1R7, PPP1R8, PPP2CA, PPP2CB, PPP2R1A, PPP2R1B, PPP2R2A, PPP2R2B, PPP2R2C, PPP2R2D, PPP2R3A, PPP2R3B, PPP2R3C, PPP2R5A, PPP2R5B, PPP2R5C, PPP2R5D, PPP2R5E, PPP3CA, PPP3CB, PPP3CC, PPP3R1, PPP3R2, PPP4C, PPP4R1, PPP5C, PPP6C, PPP6R1, PPP6R2, PPP6R3, PPTC7, PRG2, PRPF31, PSPH, PTEN, PTP4A1, PTP4A2, PTP4A3, PTPA, PTPN1, PTPN11, PTPN12, PTPN13, PTPN14, PTPN18, PTPN2, PTPN20, PTPN21, PTPN22, PTPN23, PTPN3, PTPN5, PTPN6, PTPN7, PTPN9, PTPRB, PTPRH, PTPRJ, PTPRN, PTPRN2, PTPRO, PTPRQ, PTPRR, PUDP, RNGTT, SACM1L, SAMHD1, SBF1, SBF2, SET, SGPP1, SGPP2, SSH1, SSH2, SSH3, STYX, STYXL1, SYNJ1, SYNJ2, TIMM50, TNS1, TNS2, TNS3, TPTE, TPTE2, UBLCP1
